Gene lists read by software from the paper's tables and supplementary files (Rummagene). Names were converted to human gene symbols, whatever the organism studied; row order is not kept.

Genes (17): DLG1, DLG4, GIPC1, GOPC, MAGI1, MAGI2, MAGI3, MPDZ, NHERF1, PARD3, PATJ, PDZRN3, PTPN13, PTPN3, SCRIB, SDCBP2, TAX1BP3
Column: pathogens-05-00008.nxml--PDZ_Protein_Gene_Symbol
Caption: Includes DLG1, SCRIB, MAGI-1, MAGI-2, MAGI-3, PTPN3, PTPN13, PATJ, PAR3, SDCBP2 (see **Table 2**)  PDZ proteins associated with high-risk alpha HPV E6 proteins1DLG1SCRIBMPDZMAGI-1MAGI-2MAGI-3TAX1BP3GIPC1INADLDLG4PTPN3GOPCPTPN13SLC9A3R1SDCBP2PARD3PDZRN3

Paper: PMC4810129
